Paper: PMC4219012
Source: Rummagene, which extracts columns of genes from supplementary tables. Genes are given as human symbols even where the study used another organism, and not in the table's order.

Column: 12711_2014_56_MOESM2_ESM.doc-0-Nearest_gene
Genes (27): ANKS1A, BLTP3A, BTBD9, COL9A3, DAAM2, DST, FKBP5, GLP1R, GRM4, HMGA1, KIF6, KLHL31, LRFN2, LRRC1, MLN, MOCS1, NUDT3, PACSIN1, PPARD, PRIM2, RAB23, RPS10, SCUBE3, SLC26A8, TMEM217, UBR2, UQCC2

Column: 12711_2014_56_MOESM3_ESM.doc-0-Nearest_gene
Genes (6): CILK1, EFHC1, GCM1, GSTA1, GSTA4, TRAM2
